Gene lists read by software from the paper's tables and supplementary files (Rummagene). Names were converted to human gene symbols, whatever the organism studied; row order is not kept.

Genes (10): TMEM26 UCP1 ZIC1 HSPD1 P2RX5 LHX8 SLC36A2 TNFRSF9 DIO2 PRDM16
Column: v1.xml-Table_1-Unnamed_0; v1.xml-Table_2-Unnamed_0

Paper: PMC6857717
